Gene lists read by software from the paper's tables and supplementary files (Rummagene). Names were converted to human gene symbols, whatever the organism studied; row order is not kept.

Genes (145): AARS2, AGAP1, AKAP9, ALDOA, ANKIB1, ARB2A, ATL3, ATP2A1, ATXN2L, B3GAT3, BHMT, BHMT2, BSCL2, C11orf98, CAPN11, CD2BP2, CDC5L, CDIPT, CDK6, CFAP119, CLN3, CMYA5, COMMD9, CORO1A, CSKMT, CYP51A1, DCTPP1, DMGDH, DOC2A, DRC5, EDIL3, EMB, EML3, FAM133B, FAM151B, FBRS, FGF10, FIMP1, FJX1, GANAB, GATAD1, GDPD3, HAPLN1, HCN1, HEPACAM2, HIRIP3, HNRNPUL2, HOMER1, HSP90AB1, IL27, INO80E, INTS5, ITGAL, JMY, KCTD13, KIAA0825, KIF22, KRIT1, LDLRAD3, LGALS12, LRRD1, MAPK3, MAZ, MCTP1, MRPS30, MTA2, MTX3, MVP, MYL11, MYMX, NFKBIE, NR2F1, NUPR1, NXF1, PAGR1, PAMR1, PARP8, PEX1, PHKG2, PLAAT3, PLAAT5, POLR2G, PPP4C, PRR14, PRR5L, PRRT2, QPRT, RABEP2, RBM48, RNF40, ROM1, SAMD9, SEPTIN1, SERINC5, SEZ6L2, SGF29, SH2B1, SH3BP4, SLC1A2, SLC22A6, SLC22A8, SLC29A1, SLC35B2, SLC3A2, SLF1, SPATS1, SPN, SPZ1, SRCAP, STX5, SULT1A3, SUPT3H, TAF6L, TAOK2, TBC1D10B, TBX6, TENT2, TEX54, THBS4, TLCD3B, TMEM151B, TMEM167A, TMEM179B, TMEM219, TMEM223, TMEM63B, TRIM44, TTC9C, TUFM, TUT1, UBXN1, UQCC3, VCAN, VEGFA, WDR74, YPEL3, ZFHX3, ZFTA, ZFYVE16, ZNF48, ZNF629, ZNF688, ZNF689, ZNF768, ZNF771
Column: Table1.docx-0-external_gene

Paper: PMC11578969
